Paper: PMC4737951
Gene lists read by software from the paper's tables and supplementary files (Rummagene). Names were converted to human gene symbols, whatever the organism studied; row order is not kept.

Column: main.nxml--Gene
Caption: **Table 2**  Candidate variants table from Whole-exome sequencingCTC1SYNE1C5orf42CLN3VPS13APSAPMAN1B1NPC1BRAT1PEX16
Genes (10): NPC1, CLN3, SYNE1, BRAT1, CPLANE1, PEX16, PSAP, MAN1B1, CTC1, VPS13A
